Gene lists read by software from the paper's tables and supplementary files (Rummagene). Names were converted to human gene symbols, whatever the organism studied; row order is not kept.

Genes (10): ANKRD33B, ZNF385B, UPK1B, NPAS3, CNTNAP2, KLF17, SMAD1, ZFHX3, LRRC4C, DISP1
Column: BMRI2022-9916325.nxml--Gene
Caption: to be disease causing, with a minor allele frequency < 0.1%, as shown in **Table 2**  Nonsynonymous variations in candidate genes for congenital heart disease discovered via whole-exome sequencing as well as bioinformatical analysisKLF17DISP1ZNF385BUPK1BSMAD1ANKRD33BCNTNAP2LRRC4CNPAS3ZFHX3NM_006885.4: c.585C>G; p.(Ile195Met)NM_080672.5: c.1530G>T; p.(Ala510Ser)

Paper: PMC8913148
